Gene lists read by software from the paper's tables and supplementary files (Rummagene). Names were converted to human gene symbols, whatever the organism studied; row order is not kept.

Genes (6): SETD2, SLC2A4, HK2, LDHA, PFKM, PKM
Column: BMRI2020-1276195.nxml--Genes
Caption: μl reaction volume (TaKaRa, Tokyo, Japan). The primers used for PCR are shown in **Table 1**  Primer sequences for HIF-1α and glucose metabolism-related genesHIF-1αGLUT4HK2PFK1PKM2LDHAβ-Actin

Paper: PMC7306086
